Gene lists read by software from the paper's tables and supplementary files (Rummagene). Names were converted to human gene symbols, whatever the organism studied; row order is not kept.

Genes (8): MMP9, ADAM17, MMP8, MMP13, MMP1, MMP12, MMP2, MMP14
Column: ncomms13166.nxml--Protease
Caption: generated CSN5i-1b (Fig. 1b), which has a slightly improved potency in the biochemical assay (**Table 1**)  IC50 values [μM] of CSN5 inhibitors against JAMM domain proteases and other metalloproteinasesCSN5*AMSHLP*RPN11*MMP1MMP2MMP8MMP9MMP12MMP13MMP14ADAM17

Paper: PMC5078989
